Source: Rummagene, which extracts columns of genes from supplementary tables. Genes are given as human symbols even where the study used another organism, and not in the table's order.

Genes (28): ACVR1 AKT2 BMPR1B CDK16 CSK CSNK1G1 DCLK2 DYRK3 HSPB8 IRAK2 MAP2K6 MAPK12 MARK1 MASTL MKNK2 NUAK2 PDPK1 PIM2 PRKAA1 PRKCI PRKX RIOK1 RIOK3 RPS6KA5 TGFBR1 TRIB3 TWF1 ULK4
Column: cddis201065a.nxml--Symbols
Caption: 30 previously unidentified PK that were substrates of CASP3 were found (Figure 3 and **Table 1**)  Characteristics of the newly identified CASP3 PK substratesALK2AKT2ALK6CaMKK1CSKCK1g1eEF2KH11MAP2K6p38gMARK1MNK2PDK1PIM2AMPKa1aPKCiPRKXRIOK1RIOK3MSK1NuaK2TRB3ULK4DCAMKL2DYRK3IRAK2MASTLPCTAIRE1A6TGFBR1

Genes (23): ACVR1 AKT2 BMPR1B CDK16 CSK DCLK2 DYRK3 HSPB8 IRAK2 MAP2K6 MARK1 MASTL MKNK2 PDK1 PIM2 PRKAA1 PRKX RIOK1 RIOK3 RPS6KA5 TGFBR1 TWF1 ULK4
Column: cddis201065a.nxml--Kinome_names

Paper: PMC3035903
